Paper: PMC1368997
Gene lists read by software from the paper's tables and supplementary files (Rummagene). Names were converted to human gene symbols, whatever the organism studied; row order is not kept.

Column: 1479-5876-3-44.nxml--Gene_Symbol
Caption: At **1**  Verification of microarray analysis by Real Time – Polymerase Chain Reaction: In order to evaluate the SN-38-mediated activation of pro-apoptotic pathways, we confirmed the microarray results with real-time PCR using total RNA from 18 h post SN-38 exposure of the SW-620 cells and control. Primer express software from ABI has been used to design the primers for real-time PCR (amplicon sizes were about 70 bp). Gene symbols and Probe Set ID numbers are as found at the NCBI website and NetAffx™ Analysis Center . Data are averages from two separate experiments, each in duplicate. Data are reported as the fold change of gene expression level SN-38 treated cells versus no treatment control. FC = fold changeβ-actinRGC32ITGB7PDCD4ABATDKK3LYZCCL20UBDFGF3FAF1HIST1H2BKCyclin E1Cyclin E2TNFRSF6
Genes (12): ABAT, CCL20, DKK3, FAF1, FAS, FGF3, H2BC12, ITGB7, LYZ, PDCD4, RGCC, UBD
